Paper: PMC10984216
Source: Rummagene, which extracts columns of genes from supplementary tables. Genes are given as human symbols even where the study used another organism, and not in the table's order.

Column: fphys-15-1271874.nxml-TABLE_1-m6A-related_proteins
Genes (6): FTO METTL14 METTL3 YTHDC1 YTHDF1 YTHDF2

Column: fphys-15-1271874.nxml-TABLE_1-Target_gene
Genes (9): BECN1 DDIT4 MAP3K5 MSR1 NR3C1 SPRY2 SQSTM1 TIMP2 TRAF6
